Paper: PMC8152599
Gene lists read by software from the paper's tables and supplementary files (Rummagene). Names were converted to human gene symbols, whatever the organism studied; row order is not kept.

Column: SC-011-C9SC06076F.nxml--Peptide_code
Caption: the middle of the peptide sequence, for proper recognition and binding with Aβ1-40 peptide (**Table 1**)  Sequences of stapled peptides and a linear peptide with their specific functionsaSP1SP2SP3SP4SP5SP6LP1
Genes (7): SP4 SP6 SP3 SP1 SP2 SP5 RPLP1
